Paper: PMC5002299
Source: Rummagene, which extracts columns of genes from supplementary tables. Genes are given as human symbols even where the study used another organism, and not in the table's order.

Column: MI2016-3481371.nxml--DUB
Caption: the member of the JAMM family MYSM1 and their substrates have been summarized in **Table 1**  DUBs involved in TLR, NOD1/2, or inflammasome activation. Knock-out mouse available for these DUBs has been indicated. Mouse model validation of target in which these mice have been used to demonstrate their function on that substrate. This table does not include studies where these mice have been used in other models of inflammationUSP2aUSP4USP7USP10USP15USP18USP20USP21USP25USP31A20NOD1/2NLRP3 inflammasomeCezanneOTULINNOD2CYLDMYSM1BRCC3
Genes (15): USP7 TNFAIP3 USP4 OTULIN USP25 MYSM1 USP15 BRCC3 NOD2 USP18 USP21 USP10 USP31 USP20 CYLD
